Paper: PMC3156784
Gene lists read by software from the paper's tables and supplementary files (Rummagene). Names were converted to human gene symbols, whatever the organism studied; row order is not kept.

Column: mv-v17-2129.nxml--Primers
Caption: step at 72 °C. Sequences of the primers and PCR conditions were listed in **Table 1**  Sequences of the primers used for reverse transcription polymerase chain reactionADAMTS-1SDF-1αVEGFTGF-βMMP-2MMP-9TNF-αTSP-1TSP-2CXCR4Actb
Genes (6): ADAMTS1, CXCR4, MMP2, MMP9, THBS1, VEGFA
